Paper: PMC10667490 (part 1 of 2)
Source: Rummagene, which extracts columns of genes from supplementary tables. Genes are given as human symbols even where the study used another organism, and not in the table's order.

Column: 41467_2023_43326_MOESM8_ESM.xlsx-MARCH5_vs_RNF214_BioE3-Gene_name
Caption: BioE3 experiment performed on HEK293FT stable cell line expressing TRIPZ-bioGEFUbnc and transfected with a EFS-BirA-MARCH**5**  Supplementary Data 5
Genes (382): A2ML1 ABCE1 ABCF1 ACACA ACLY ACOT7 ACTA1 ACTG1 ACTN4 ADRM1 AHCY ALDOA AMY2B ANKRD13A ANKRD18A ANXA1 ANXA2 ANXA5 ANXA6 ANXA7 APOD APPL1 ARCN1 ARFGAP1 ARG1 ARL2 ARMCX3 ASAP3 ATP1A1 ATP5F1A ATP5F1B ATXN10 ATXN3 AZGP1 BCOR BLMH BLVRA BPIFA1 BRAP CALML3 CALML5 CAND1 CAP1 CAPN1 CASP14 CAT CBFA2T3 CBR1 CCDC47 CCDC50 CCT2 CCT4 CCT6A CCT7 CCT8 CDC37 CDK5RAP3 CDSN CEP55 CKAP5 CKB CKM CLINT1 CLTC COPB2 COPS3 CSE1L CSTA CTNNA1 CTNNA2 CTSD CTTN CYB5R3 CYFIP1 DCD DCTN1 DCTN2 DDB1 DDI2 DDX19A DDX3X DDX46 DDX5 DHX9 DIAPH1 DNAJA1 DNAJB2 DNAJC7 DRG1 DRG2 DSC1 DSG1 DSP DYNC1H1 EEF1A2 EEF1D EEF1G EEF2 EIF3A EIF3C EIF3G EIF3L EIF3M EIF4A1 EIF4B EIF4G1 EIF4G2 EIF5B ENO1 ENO2 ENO3 EPPK1 EPS15 EPS15L1 ETF1 EZR FABP5 FAF1 FAF2 FANCD2 FARSB FASN FKBP4 FLNA FLNB GAPDH GDI2 GFPT1 GGCT GIGYF2 GNAS GOT2 GPS1 GSTP1 H2AC14 H2BC13 H4C1 HDLBP HECTD1 HECTD3 HNRNPA1 HNRNPA2B1 HNRNPC HNRNPF HNRNPH1 HNRNPK HNRNPM HNRNPR HP HSP90AA1 HSP90AB1 HSPA1B HSPA4 HSPA5 HSPA6 HSPA8 HSPA9 HSPB1 HSPH1 HUWE1 IARS1 IGF2BP1 IKBKG IMPDH2 INPPL1 IQGAP1 IRS4 JUP KHSRP KIF11 KIF5B KPLCE KPNA1 KPNA2 KPNB1 KPRP KRT18 KTN1 LDHA LDHB LGALS7 LMNA LRRC47 LRRC59 LTF LYZ MAGED2 MAP4 MARCHF5 MARCKS MCCC1 MCL1 MFN2 MSN MYCBP2 MYH1 MYH10 MYH2 MYH4 MYH6 MYH9 MYL1 MYO6 NACA NAP1L1 NCAPG NCCRP1 NME1 NPEPPS NSDHL NSFL1C NUB1 NUCLEOLIN NUDC OCIAD1 OPTN OTUB1 PA2G4 PABPC1 PAICS PARG PARP1 PC PCBP1 PCBP2 PCCA PCNA PDCD6IP PFN1 PGAM1 PGD PGK1 PHGDH PICALM PIGR PIP PKM PLIN3 PLS3 PNP POF1B PPP2CA PPP2R1A PPP6R3 PRB4 PRDX1 PRH1 PRR4 PSMA6 PSMC2 PSMC5 PSMC6 PSMD2 PSMD3 PSMD4 PTPN1 PYGM RAB7A RAD23A RAD23B RANGAP1 RARS1 RBM12 RDX RECQL RING1 RIT1 RNF20 RNF214 RNF220 RNF25 RNF40 ROCK1 RPLP0 RPS10 RPS3 RPS7 RPSA RUVBL1 RUVBL2 S100A7 S100A8 S100A9 SBSN SCYL2 SEMG1 SEMG2 SERBP1 SERPINB12 SERPINB3 SERPINB4 SERPINI2 SET SF3B1 SF3B2 SFN SFPQ SLC1A5 SLC3A2 SMC2 SMC4 SMR3B SNX1 SNX2 SNX27 SPAG9 SPART SPTBN1 SSB SSRP1 STAT1 STAT3 STATH STIP1 SYAP1 SYNCRIP TALDO1 TARS1 TBC1D15 TCAF1 TCP1 TGM1 TGM3 TJP1 TKT TNPO1 TNRC6A TPI1 TPM3 TRAFD1 TRIM25 TRIP13 TUBA1C TUBB TUBB4B TXLNA TXN UBA1 UBC UBE2K UBE2N UBE2O UBE2Q1 UBE2Z UBE3A UBQLN2 UBR1 UBR2 UBTF UBXN1 UBXN4 UHRF1 UNC45A UPF1 USO1 USP15 USP24 USP25 USP28 USP5 USP9X VCL VCP VDAC1 VDAC2 VDAC3 VIM VPS26A VPS35 WBP2 XPO1 XPOT XRCC5 YARS1 YWHAE YWHAH YWHAZ ZC3H7B ZC3HAV1 ZFYVE16 ZG16B ZNF598

Column: 41467_2023_43326_MOESM8_ESM.xlsx-Mito_BioID_Comparison-Mito_BioID_FDR_0_05_Antonicka_et_al
Caption: BioE3 experiment performed on HEK293FT stable cell line expressing TRIPZ-bioGEFUbnc and transfected with a EFS-BirA-MARCH**5**  Supplementary Data 5
Genes (1715): AAAS AARS2 AASS AATF ABCB10 ABCB7 ABCD3 ABCE1 ABHD10 ABRAXAS2 ACAA2 ACAD9 ACADM ACADSB ACADVL ACAT1 ACBD3 ACBD5 ACO2 ACOT1 ACOT2 ACOT7 ACOT8 ACOT9 ACSF3 ACSL3 ACSL4 ACSS1 ACTBL2 ACTR2 ADCK2 ADCY9 ADSL AFG2A AFG2B AFG3L2 AGK AGPAT1 AHCTF1 AHCYL2 AHNAK2 AHSG AIFM1 AIP AK2 AK3 AK4 AK9 AKAP1 AKAP11 AKAP9 ALAS1 ALDH1B1 ALDH1L2 ALDH2 ALDH3A2 ALDH4A1 ALDH5A1 ALG13 ALMS1 ALYREF ANAPC1 ANAPC7 ANGEL1 ANGEL2 ANKLE2 ANKMY2 AP2M1 APBB1 APOL2 APOOL AQR ARAF ARF6 ARFGAP2 ARFGAP3 ARFGEF3 ARG2 ARGLU1 ARHGAP1 ARHGAP12 ARHGEF2 ARID2 ARK2N ARL2 ARL6IP5 ARMC10 ARMCX2 ARMCX4 ARRB2 ASCC1 ASCC2 ASS1 ATAD1 ATAD3A ATAD3B ATF6 ATG2B ATL1 ATN1 ATP1A1 ATP1A3 ATP2A2 ATP2B1 ATP5F1A ATP5F1B ATP5F1C ATP5F1D ATP5F1E ATP5IF1 ATP5ME ATP5MF-PTCD1 ATP5MG ATP5MK ATP5PB ATP5PD ATP5PF ATP5PO ATP6AP1 ATP6AP2 ATP6V1F ATP6V1H ATPAF1 ATPAF2 ATXN10 ATXN2 ATXN3 AUP1 BABAM1 BAG2 BAG3 BAG5 BAG6 BASP1 BAX BAZ2A BCAP31 BCAS3 BCKDHA BCKDK BCL2L13 BCS1L BEND3 BIRC2 BIRC6 BLM BLVRA BMP2K BMS1 BNIP1 BNIP3 BNIP3L BOP1 BRD7 BRIX1 BRMS1L BUB1 BYSL C19orf25 C1QBP C1orf198 C1orf35 C2CD2L C2CD4C C8orf82 C9orf72 CACYBP CAD CAMLG CANX CAPRIN1 CARS2 CASC3 CASK CAT CAV1 CBX5 CC2D1A CCAR1 CCAR2 CCDC138 CCDC25 CCDC47 CCDC51 CCDC77 CCDC85C CCDC90B CCNB1 CCT2 CCT3 CCT4 CCT5 CCT6A CCT6B CCT7 CCT8 CDC123 CDC20 CDC23 CDC37 CDC40 CDCA3 CDIPT CDK13 CDK5 CDK5RAP1 CDK5RAP2 CDK5RAP3 CDKAL1 CDKN2A CEBPZ CENPE CENPF CENPV CEP350 CEP85 CEPT1 CFAP36 CFL2 CHCHD2 CHCHD3 CHCHD4 CHCHD6 CHEK1 CHLSN CHML CHMP2B CHMP5 CHMP7 CHP1 CHRM2 CHTF18 CHUK CIC CIP2A CISD1 CISD2 CKAP2 CKAP4 CKB CKMT1B CLCC1 CLMN CLN6 CLPB CLPP CLPTM1L CLPX CLTC CLUH CLYBL CMAS CMPK1 CNIH4 CNP COA1 COA3 COA7 COIL COL15A1 COMMD4 COPA COPB2 COPE COQ5 COQ8A COQ8B COQ9 COX11 COX15 COX4I1 COX5A COX5B COX6A1 COX6B1 COX6C COX7A2 COX7A2L COX7C COXFA4 CPD CPOX CPSF1 CPSF2 CPSF6 CPSF7 CPT2 CPVL CRNKL1 CRYBG3 CRYZ CS CSNK1A1 CSNK1D CSNK1E CSNK2A2 CSNK2B CSTPP1 CTBP1 CTBP2 CTSB CUL1 CUL4A CUL7 CUX1 CYB5A CYB5B CYB5R1 CYC1 CYCS CYLD DACH1 DAP3 DAPK3 DARS2 DAZAP1 DBT DCXR DDB1 DDHD2 DDOST DDRGK1 DDX18 DDX19A DDX19B DDX20 DDX21 DDX24 DDX27 DDX28 DDX39B DDX4 DDX41 DDX47 DDX50 DDX52 DDX54 DDX55 DDX56 DECR1 DEPDC1B DERL1 DGKE DGKH DHCR7 DHFR DHRS7 DHRS7B DHTKD1 DHX30 DHX35 DHX36 DHX37 DHX57 DHX8 DHX9 DIABLO DIAPH3 DIMT1 DIP2A DIP2B DIS3L DKC1 DLAT DLG1 DLG5 DLST DNAAF10 DNAJA2 DNAJA3 DNAJB11 DNAJB12 DNAJC1 DNAJC10 DNAJC11 DNAJC28 DNAJC7 DNAJC9 DNASE2B DNM1L DNM2 DNTTIP2 DPCD DST DTL DVL1 DYNC2I1 DYNLT1 EARS2 EBNA1BP2 EBP ECH1 ECHS1 ECI2 ECSIT EGLN1 EHBP1 EHMT1 EHMT2 EIF2AK2 EIF2AK3 EIF2S1 EIF4EBP1 EIF4ENIF1 EIF4H EIF6 ELAC2 ELAVL1 ELAVL2 ELOB ELOVL2 ELP1 ELP3 EMC1 EMC2 EMC3 EMC4 EMC7 EMC8 EMD ENDOG ERAL1 ERBB2 ERLIN1 ERLIN2 ESF1 ESPL1 ESS2 ESYT1 ESYT2 ETFA ETFB EWSR1 EXD2 EXOC4 EXOG FAM111B FAM114A2 FAM120A FAM162A FAM169A FANCD2 FANCI FASTKD1 FASTKD2 FASTKD4 FASTKD5 FAU FBL FBRS FBXL4 FBXO28 FDX1 FECH FGA FGFR1OP2 FHL3 FIGNL1 FIP1L1 FKBP4 FKBP8 FLAD1 FLG2 FLII FLOT1 FLOT2 FMC1-LUC7L2 FMR1 FNDC3A FOXP1 FOXP2 FOXRED1 FTSJ3 FUBP1 FUBP3 FUNDC2 FXR1 FXR2 G3BP2 GADD45GIP1 GAK GALK1 GANAB GARRE1 GATB GATC GATD3 GBF1 GCDH GDI2 GEMIN4 GEMIN6 GEMIN7 GEMIN8 GEN1 GET4 GFM1 GFM2 GHITM GK GLI3 GLMN GLO1 GLS GLUD1 GNAS GNB1 GNB4 GNL1 GNL2 GNL3 GOLGA3 GOLGA5 GOLGB1 GOPC GOSR2 GPAM GPAT3 GPAT4 GPATCH4 GPD2 GPHRA GRAMD1A GRB2 GRPEL1 GRSF1 GSK3B GSTK1 GTF3C1 GTF3C2 GTF3C3 GTPBP10 GTPBP3 GTPBP4 GTPBP6 GTSE1 GUF1 GYS1 H1-10 H1-3 H1-4 H1-6 H2AC1 H2AC11 H2AC6 H2AC8 H2BC26 H2BC3 H2BC5 H4C11 HACD3 HADH HADHA HADHB HARS2 HAX1 HCCS HDAC3 HDAC6 HDHD5 HEATR1 HECTD1 HELZ HERC1 HERC2 HIBCH HIGD2A HINT1 HINT2 HK1 HK2 HLTF HM13 HMGA1 HMGB1 HMOX2 HNRNPA1 HNRNPA2B1 HNRNPA3 HNRNPAB HNRNPC HNRNPD HNRNPDL HNRNPF HNRNPH3 HNRNPK HNRNPL HNRNPR HNRNPUL1 HNRNPUL2 HP1BP3 HSD17B10 HSD17B12 HSD17B4 HSDL1 HSDL2 HSP90B1 HSPA4L HSPA9 HSPB1 HSPD1 HSPE1 HTRA2 HUWE1 HYOU1 IARS2 IBA57 IBTK ICMT IDE IDH2 IDH3A IDH3B IDI1 IFIT1 IGBP1 IGF2BP1 IGF2BP2 IGF2BP3 ILF2 ILF3 IMMT IMP3 IMP4 INCENP INF2 IPO11 IPO5 IPO7 IPO8 IQGAP1 IRS4 ISCA1 ISCU ISG20L2 ITGB1 ITPR1 ITPR2 ITPR3 ITPRID2 ITSN2 IVD JAGN1 JPH1 KARS1 KBTBD6 KBTBD7 KCMF1 KDELR2 KGD4 KHDRBS1 KHSRP KIAA1191 KIAA1217 KIAA1671 KIF16B KIF1B KIF22 KIF2A KIF2C KIFBP KNOP1 KRT14 KRT18 KRT19 KRT5 KRT6A KRT6C KRT77 KTN1 LACTB LARP1B LARP4 LARP4B LARS2 LAS1L LBR LDHA LDHB LEMD3 LETM1 LGALS3BP LIN28B LLPH LMAN1 LMF2 LMNA LMNB1 LMNB2 LNPK LONP1 LRP2 LRPPRC LRRC40 LRRC41 LRRC49 LSG1 LSM14A LTN1 LUC7L LUC7L2 LUC7L3 LUZP1 LY6G5C LYPLAL1 LYRM2 LYRM4 LYRM7 MACO1 MACROH2A1 MAGED2 MAGOH MAGT1 MAIP1 MALSU1 MAOA MAP2K2 MAP2K3 MAP3K7 MAP7D3 MAPRE1 MARK2 MATR3 MAVS MAZ MCM3AP MCRIP2 MCU MCUB MCUR1 MDH2 MDN1 ME2 MED4 METTL15 MFAP1 MFF MFN1 MFN2 MGME1 MGMT MIA2 MIA3 MIB1 MICU1 MICU2 MIEF1 MIEF2 MIGA1 MIGA2 MINDY4 MIPEP MIS18A MIS18BP1 MIX23 MLF1 MLF2 MLX MMAB MMGT1 MMS19 MMUT MOB4 MOSPD2 MOV10 MPC2 MPHOSPH10 MRI1 MRM2 MRM3 MRPL1 MRPL10 MRPL11 MRPL12 MRPL13 MRPL14 MRPL15 MRPL16 MRPL17 MRPL18 MRPL19 MRPL2 MRPL20 MRPL21 MRPL22 MRPL23 MRPL24 MRPL27 MRPL28 MRPL3 MRPL30 MRPL32 MRPL33 MRPL34 MRPL35 MRPL37 MRPL38 MRPL39 MRPL4 MRPL40 MRPL41 MRPL42 MRPL43 MRPL44 MRPL45 MRPL46 MRPL47 MRPL48 MRPL49 MRPL50 MRPL51 MRPL52 MRPL53 MRPL54 MRPL55 MRPL57 MRPL58 MRPL9 MRPS10 MRPS11 MRPS12 MRPS14 MRPS15 MRPS16 MRPS17 MRPS18A MRPS18B MRPS18C MRPS2 MRPS21 MRPS22 MRPS23 MRPS24 MRPS25 MRPS26 MRPS27 MRPS28 MRPS30 MRPS31 MRPS33 MRPS34 MRPS35 MRPS5 MRPS6 MRPS7 MRPS9 MRRF MRS2 MRTO4 MSI1 MSI2 MSTO1 MT-ATP6 MT-CO2 MT-ND1 MT-ND2 MTCH2 MTDH MTERF3 MTFR1 MTFR1L MTFR2 MTG1 MTG2 MTHFD1L MTHFD2 MTIF2 MTMR3 MTMR6 MTNAP1 MTO1 MTPAP MTR MTRES1 MTRF1 MTRF1L MTX1 MTX2 MTX3 MXRA7 MYBBP1A MYCBP2 MYEF2 MYH10 MYH11 MYO19 MYO1C MYO1D MYO6 NAA15 NAA50 NADK2 NARS2 NAT10 NAV1 NBAS NBR1 NCAPD2 NCLN NCOA2 NCOA5 NCOR2 NDC1 NDC80 NDUFA10 NDUFA11 NDUFA12 NDUFA13 NDUFA2 NDUFA5 NDUFA6 NDUFA7 NDUFA8 NDUFA9 NDUFAB1 NDUFAF1 NDUFAF2 NDUFAF3 NDUFAF4 NDUFAF5 NDUFAF7 NDUFB10 NDUFB11 NDUFB5 NDUFB7 NDUFB8 NDUFB9 NDUFS1 NDUFS2 NDUFS3 NDUFS4 NDUFS5 NDUFS6 NDUFS7 NDUFS8 NDUFV1 NDUFV2 NDUFV3 NEFL NEK4 NEK7 NELFCD NEMP1 NEURL4 NFS1 NFU1 NFX1 NGRN NIFK NIP7 NIPSNAP1 NIPSNAP2 NISCH NKAP NKRF NMD3 NME1 NME1-NME2 NME2 NME3 NME4 NME6 NNT NOA1 NOC3L NOC4L NOL10 NOL11 NOL9 NOLC1 NOM1 NOP14 NOP2 NOP53 NOP56 NOP58 NPEPPS NPLOC4 NSA2 NSDHL NSFL1C NT5C3A NT5DC2 NTPCR NUBP2 NUBPL NUCLEOLIN NUDC NUDCD2 NUDCD3 NUDT16L1 NUDT19 NUDT8 NUF2 NUP107 NUP133 NUP155 NUP160 NUP188 NUP35 NUP37 NUP54 NUP58 NUP85 NUP98 OAT OBSL1 OCIAD2 OCRL OGDH OGDHL OIP5 OMA1 OPA1 ORC4 OSBPL11 OSBPL3 OSBPL8 OSBPL9 OSTM1 OXA1L OXCT1 PALD1 PAM16 PANK4 PARD3 PARL PARP1 PATL1 PBRM1 PCID2 PCK2 PCLO PCMT1 PCNT PDCD11 PDCD2L PDCD5 PDCD6 PDCL PDCL3 PDE12 PDE3B PDHA1 PDHB PDHX PDIA3 PDIA4 PDK1 PDK2 PDK3 PDPR PDSS1 PDSS2 PDXDC1 PDZD8 PEBP1 PEG10 PELO PES1 PEX1 PEX11B PEX13 PEX14 PEX19 PEX3 PEX5 PEX6 PFAS PFDN1 PFDN4 PFDN5 PFDN6 PFKM PGAM5 PGBD5 PGRMC2 PHB1 PHB2 PHIP PI4KA PIGU PIH1D1 PIK3C2A PIK3R1 PIKFYVE PITRM1 PKMYT1 PLD6 PLGRKT PLK1 PLOD1 PLXNB2 PMPCA PMPCB PNPLA8 PNPT1 POLD2 POLDIP2 POLDIP3 POLE POLG POLR2B POLR2C POLR2H POLR3A POLRMT POM121C POR POTEE PPA2 PPAN-P2RY11 PPAT PPIF PPM1F PPP1R15B PPP2CA PRAME PRCC PRDX3 PREB PREPL PRKAA1 PRKACA PRKAR2A PRKAR2B PRKCD PRKCH PRKCI PRKCQ PRKCSH PRORP PROSER1 PRP4K PRPF38B PRPS1L1 PRPSAP2 PRR11 PRRC2B PRSS1 PSIP1 PSMA1 PSMA2 PSMA3 PSMA4 PSMA5 PSMA6 PSMA7 PSMB1 PSMB2 PSMB3 PSMB4 PSMB5 PSMB6 PSMB7 PSMC1 PSMC2 PSMC3 PSMC4 PSMC5 PSMC6 PSMD1 PSMD11 PSMD12 PSMD13 PSMD14 PSMD6 PSMD7 PSPC1 PTAR1 PTBP3 PTCD3 PTGES2 PTPMT1 PTPN14 PTPN2 PTRH2 PUM1 PUM2 PURB PUS1 PUSL1 PWP2 PYCR1 PYCR2 PYCR3 PYM1 QKI QRSL1 R3HDM1 R3HDM2 RAB10 RAB11B RAB13 RAB14 RAB1A RAB29 RAB3B RAB3GAP1 RAB3GAP2 RAB5A RAB5C RAB8A RABGAP1 RABL3 RAD21 RAF1 RALY RANBP6 RARS2 RAVER1 RBFA RBFOX2 RBFOX3 RBM10 RBM11 RBM14-RBM4 RBM15 RBM20 RBM22 RBM28 RBM33 RBM34 RBM39 RBM4 RBM7 RBM8A RBMS1 RBMX RBMXL1 RCC1L RCL1 RDH13 RERE RETREG1 RFC1 RFC2 RFC5 RGPD6 RGPD8 RHOA RHOT1 RHOT2 RING1 RINT1 RIOK1 RIOK2 RMDN2 RMDN3 RNF213 RPA1 RPA2 RPA3 RPAP1 RPAP3 RPF2 RPGRIP1L RPL10A RPL12 RPL13A RPL14 RPL18 RPL18A RPL23 RPL23A RPL27 RPL27A RPL3 RPL30 RPL32 RPL35A RPL36 RPL36AL RPL37A RPL4 RPL6 RPL7 RPL7L1 RPLP0 RPN1 RPN2 RPS11 RPS12 RPS14 RPS15A RPS18 RPS2 RPS23 RPS24 RPS25 RPS26 RPS27A RPS27L RPS5 RPS8 RPTOR RPUSD3 RPUSD4 RRBP1 RRP1 RRP12 RRP15 RRP1B RRP7A RRP8 RRP9 RRS1 RSL1D1 RTN1 RTN3 RTN4 RTN4IP1 SACK1B SAMM50 SAR1B SARM1 SARS2 SASS6 SCFD1 SCFD2 SCO1 SCO2 SCP2 SCYL1 SCYL2 SDHA SDHAF3 SDHB SEC13 SEC16A SEC22B SEC23A SEC23B SEC23IP SEC24A SEC24B SEC61A1 SEC61A2 SEC63 SECISBP2 SELENOH SENP1 SENP2 SET SF1 SFPQ SFXN2 SFXN4 SH3D19 SH3GLB2 SHC1 SHISA8 SHMT2 SIRT1 SIRT2 SKIC3 SKP1 SLAIN1 SLC12A2 SLC25A10 SLC25A12 SLC25A13 SLC25A21 SLC25A24 SLC25A25 SLC25A4 SLC25A40 SLC25A46 SLC25A5 SLC25A6 SLC2A1 SLC30A6 SLC30A9 SLC33A1 SLC39A14 SLC4A7 SLFN11 SLIRP SLMAP SMAP1 SMARCD1 SMARCD2 SMCR8 SMG6 SMG7 SMIM12 SMN2 SMPD4 SNAP29 SNAP47 SND1 SNIP1 SNRPF SNX19 SNX4 SNX6 SOAT1 SON SP1 SPAG9 SPATS2 SPATS2L SPCS3 SPIRE1 SPNS1 SPRYD4 SPTB SPTBN5 SPTLC1 SQSTM1 SREK1 SRP54 SRP72 SRP9 SRPK1 SRPK2 SRPRA SRPRB SRRM1 SRRM2 SRSF1 SRSF10 SRSF3 SRSF4 SRSF7 SRSF9 SSB SSBP1 SSRP1 SSX2IP ST13 ST7 STAU1 STAU2 STBD1 STIM1 STIM2 STOM STOML2 STRIP1 STRN STRN3 STRN4 STT3A STT3B STUB1 STX18 STX5 STXBP4 SUCLA2 SUCLG1 SUCLG2 SUCO SUGP2 SUGT1 SUMO1 SUN1 SUN2 SUPT16H SUPV3L1 SURF6 SYAP1 SYBU SYNCRIP SYNE1 SYNE2 SYNM TAB1 TAB2 TACC1 TACC2 TACO1 TANC1 TARS1 TARS2 TBC1D15 TBC1D17 TBCE TBK1 TBL2 TBL3 TBR1 TCF20 TCP1 TDRD3 TDRKH TECR TEFM TELO2 TEX2 TEX264 TFAM TFCP2 THADA THEM4 THEM6 THG1L THNSL1 THUMPD1 THUMPD3 TIMM13 TIMM17B TIMM23 TIMM29 TIMM44 TIMM50 TIMM8A TIMM8B TIMM9 TIMMDC1 TM9SF3 TMCC1 TMCC3 TMCO1 TMED10 TMEM126A TMEM126B TMEM131 TMEM135 TMEM160 TMEM165 TMEM209 TMEM214 TMEM242 TMEM263 TMEM33 TMEM38B TMEM9 TMPO TMX1 TMX4 TNPO3 TNRC6C TOM1L2 TOMM22 TOMM40 TOMM5 TOMM70 TOP1 TOP2A TOP2B TOP3A TOP3B TOR1AIP1 TOR1AIP2 TOX3 TPGS1 TPM1 TPM3 TPM4 TRA2A TRA2B TRABD TRAF2 TRAK1 TRAK2 TRAP1 TRIAP1 TRIM13 TRIM26 TRIP11 TRMT1 TRMT10C TRMT11 TRMT2B TRMT5 TRMT6 TRMT61B TRPM7 TRUB2 TSC1 TSC2 TSFM TSLIG3B TTC1 TTC13 TTC17 TTC19 TTC28 TTC3 TTC4 TTF2 TTK TTLL5 TTN TUBAL3 TUBGCP2 TUBGCP3 TUFM TUT4 TUT7 TWNK TXNDC9 TXNL1 U2AF1 U2AF2 UBAC2 UBB UBE2J1 UBE2N UBE3C UBE4A UBQLN2 UBR4 UFD1 UFL1 UPF1 UPF2 UPF3B UPRT UQCC1 UQCC2 UQCC3 UQCC6 UQCRB UQCRC1 UQCRC2 UQCRFS1 URB1 URI1 USE1 USP11 USP19 USP30 USP33 USP47 UTP11 UTP14A UTP15 UTP18 UTP3 UTP4 VAMP3 VANGL1 VANGL2 VAPA VAPB VARS2 VAT1 VBP1 VCPIP1 VEZT VIM VIPAS39 VMA12 VMA21 VMA22 VPS13A VPS13B VPS13C VPS13D VPS33B VPS4B VPS52 VRK2 VTA1 VWA8 WARS2 WDR12 WDR3 WDR33 WDR36 WDR41 WDR43 WDR44 WDR45 WDR6 WDR62 WDR75 WDR83 WIZ WRAP53 WRAP73 WWOX XIAP XPOT XRCC5 XRCC6 XRN2 YARS1 YARS2 YBX1 YBX3 YKT6 YME1L1 YTHDC2 YTHDF3 YWHAB YWHAE YWHAG YWHAH YWHAQ YWHAZ ZBTB9 ZC3H15 ZC3H4 ZC3HAV1 ZCCHC17 ZCCHC3 ZCCHC8 ZDBF2 ZDHHC17 ZFR ZMYM4 ZNF280C ZNF483 ZNF503 ZNF512 ZNF512B ZNF598 ZNF622 ZNF644 ZNF703 ZW10 ZZEF1

Column: 41467_2023_43326_MOESM8_ESM.xlsx-Mito_BioID_Comparison-Mitocarta_Rath_et_al
Caption: BioE3 experiment performed on HEK293FT stable cell line expressing TRIPZ-bioGEFUbnc and transfected with a EFS-BirA-MARCH**5**  Supplementary Data 5
Genes (1134): AADAT AARS2 AASS ABAT ABCA9 ABCB10 ABCB6 ABCB7 ABCB8 ABCD1 ABCD2 ABCD3 ABHD10 ABHD11 ACAA1 ACAA2 ACACA ACACB ACAD10 ACAD11 ACAD8 ACAD9 ACADL ACADM ACADS ACADSB ACADVL ACAT1 ACCS ACLY ACO2 ACOD1 ACOT11 ACOT13 ACOT2 ACOT7 ACOT9 ACP6 ACSF2 ACSF3 ACSL1 ACSL6 ACSM1 ACSM2A ACSM2B ACSM3 ACSM4 ACSM5 ACSS1 ACSS3 ADCK1 ADCK2 ADCK5 ADCY10 ADHFE1 AFG1L AFG3L2 AGK AGMAT AGPAT4 AGPAT5 AGXT AGXT2 AHCYL1 AIFM1 AIFM2 AIFM3 AK2 AK3 AK4 AKAP1 AKAP10 AKR1B10 AKR7A2 ALAS1 ALAS2 ALDH18A1 ALDH1B1 ALDH1L1 ALDH1L2 ALDH2 ALDH3A2 ALDH4A1 ALDH5A1 ALDH6A1 ALDH7A1 ALDH9A1 ALKBH1 ALKBH7 AMACR AMT ANGEL2 ANTKMT APEX1 APOO APOOL ARF5 ARG2 ARL2 ARMC10 ARMCX1 ARMCX2 ARMCX3 ARMCX6 ASPNAT ATAD1 ATAD3A ATAD3B ATP23 ATP5F1A ATP5F1B ATP5F1C ATP5F1D ATP5F1E ATP5IF1 ATP5MC1 ATP5MC2 ATP5MC3 ATP5ME ATP5MF ATP5MF-PTCD1 ATP5MG ATP5MJ ATP5MK ATP5PB ATP5PD ATP5PF ATP5PO ATPAF1 ATPAF2 ATPSCKMT AUH AURKAIP1 BAD BAK1 BAX BBC3 BCAT2 BCKDHA BCKDHB BCKDK BCL2 BCL2A1 BCL2L1 BCL2L10 BCL2L11 BCL2L13 BCL2L2 BCO2 BCS1L BDH1 BID BIK BLOC1S1 BNIP3 BNIP3L BOK BOLA1 BOLA3 BPHL C15orf61 C1QBP C2orf69 C5orf63 C6orf136 C8orf82 CA5A CA5B CARS2 CASP3 CASP8 CASP9 CAT CBR3 CBR4 CCDC127 CCDC51 CCDC90B CDK5RAP1 CEP89 CHCHD1 CHCHD10 CHCHD2 CHCHD3 CHCHD4 CHCHD5 CHCHD6 CHCHD7 CHDH CHPT1 CISD1 CISD3 CKMT1A CKMT1B CKMT2 CLPB CLPP CLPX CLYBL CMC1 CMC2 CMC4 CMPK2 COA1 COA3 COA4 COA5 COA6 COA7 COA8 COASY COMT COMTD1 COQ10A COQ10B COQ2 COQ3 COQ4 COQ5 COQ6 COQ7 COQ8A COQ8B COQ9 COX10 COX11 COX14 COX15 COX16 COX17 COX18 COX19 COX20 COX4I1 COX4I2 COX5A COX5B COX6A1 COX6A2 COX6B1 COX6B2 COX6C COX7A1 COX7A2 COX7A2L COX7B COX7B2 COX7C COX8A COX8C COXFA4 COXFA4L3 CPOX CPS1 CPT1A CPT1B CPT1C CPT2 CRAT CRLS1 CROT CRY1 CRYZ CS CSKMT CYB5B CYB5R3 CYC1 CYCS CYP11A1 CYP11B1 CYP11B2 CYP24A1 CYP27A1 CYP27B1 D2HGDH DAP3 DARS2 DBI DBT DCAKD DCXR DDX28 DECR1 DELE1 DGLUCY DGUOK DHODH DHRS1 DHRS2 DHRS4 DHRS7B DHTKD1 DHX30 DIABLO DLAT DLD DLST DMAC1 DMAC2 DMAC2L DMGDH DMPK DNA2 DNAJA3 DNAJC11 DNAJC15 DNAJC19 DNAJC28 DNAJC30 DNAJC4 DNLZ DNM1L DTYMK DUS2 DUT EARS2 ECH1 ECHDC1 ECHDC2 ECHDC3 ECHS1 ECI1 ECI2 ECSIT EFHD1 EHHADH ELAC2 ENDOG EPHX2 ERAL1 ETFA ETFB ETFBKMT ETFDH ETFRF1 ETHE1 EXD2 EXOG FABP1 FAHD1 FAHD2A FAM162A FAM185A FARS2 FASN FASTK FASTKD1 FASTKD2 FASTKD3 FASTKD4 FASTKD5 FBXL4 FDPS FDX1 FDX2 FDXR FECH FH FHIT FIS1 FKBP10 FKBP8 FLAD1 FMC1 FOXRED1 FPGS FTH1 FTMT FUNDC1 FUNDC2 FXN GADD45GIP1 GARS1 GATB GATC GATD3 GATM GCAT GCDH GCSH GDAP1 GFER GFM1 GFM2 GHITM GLDC GLOD4 GLRX2 GLRX5 GLS GLS2 GLUD1 GLUD2 GLYAT GLYCTK GOLPH3 GOT2 GPAM GPAT2 GPD2 GPT2 GPX1 GPX4 GRHPR GRPEL1 GRPEL2 GRSF1 GSR GSTK1 GSTZ1 GTPBP10 GTPBP3 GTPBP6 GUF1 GUK1 HADH HADHA HADHB HAGH HAO2 HARS2 HCCS HDHD3 HDHD5 HEBP1 HEMK1 HIBADH HIBCH HIGD1A HIGD2A HINT1 HINT2 HINT3 HMGCL HMGCS2 HOGA1 HPDL HSCB HSD17B10 HSD17B4 HSD17B8 HSDL1 HSDL2 HSPA9 HSPD1 HSPE1 HTATIP2 HTD2 HTRA2 IARS2 IBA57 IDE IDH2 IDH3A IDH3B IDH3G IDI1 IFI27 IMMP1L IMMP2L IMMT ISCA1 ISCA2 ISCU ISOC2 IVD KARS1 KGD4 KMO KYAT3 L2HGDH LACTB LACTB2 LAP3 LARS2 LDHAL6B LDHB LDHD LETM1 LETM2 LETMD1 LIAS LIG3 LIPT1 LIPT2 LONP1 LRPPRC LYPLA1 LYPLAL1 LYRM1 LYRM2 LYRM4 LYRM7 LYRM9 MACROD1 MAIP1 MALSU1 MAOA MAOB MARCHF5 MARS2 MAVS MCAT MCCC1 MCCC2 MCCD1 MCEE MCL1 MCRIP2 MCU MCUB MCUR1 MDH2 ME2 ME3 MECR METAP1D METTL15 METTL17 METTL4 METTL5 METTL8 MFF MFN1 MFN2 MGARP MGME1 MGST1 MGST3 MICOS10 MICOS13 MICU1 MICU2 MICU3 MIEF1 MIEF2 MIGA1 MIGA2 MIMS1 MIMS2 MIPEP MISO1 MIX23 MLYCD MMAA MMAB MMADHC MMUT MOCS1 MPC1 MPC1L MPC2 MPST MPV17 MPV17L MPV17L2 MRM1 MRM2 MRM3 MRPL1 MRPL10 MRPL11 MRPL12 MRPL13 MRPL14 MRPL15 MRPL16 MRPL17 MRPL18 MRPL19 MRPL2 MRPL20 MRPL21 MRPL22 MRPL23 MRPL24 MRPL27 MRPL28 MRPL3 MRPL30 MRPL32 MRPL33 MRPL34 MRPL35 MRPL36 MRPL37 MRPL38 MRPL39 MRPL4 MRPL40 MRPL41 MRPL42 MRPL43 MRPL44 MRPL45 MRPL46 MRPL47 MRPL48 MRPL49 MRPL50 MRPL51 MRPL52 MRPL53 MRPL54 MRPL55 MRPL57 MRPL58 MRPL9 MRPS10 MRPS11 MRPS12 MRPS14 MRPS15 MRPS16 MRPS17 MRPS18A MRPS18B MRPS18C MRPS2 MRPS21 MRPS22 MRPS23 MRPS24 MRPS25 MRPS26 MRPS27 MRPS28 MRPS30 MRPS31 MRPS33 MRPS34 MRPS35 MRPS5 MRPS6 MRPS7 MRPS9 MRRF MRS2 MSRA MSRB2 MSRB3 MT-ATP6 MT-ATP8 MT-CO1 MT-CO2 MT-CO3 MT-CYB MT-ND1 MT-ND2 MT-ND3 MT-ND4 MT-ND4L MT-ND5 MT-ND6 MTARC1 MTARC2 MTCH1 MTCH2 MTERF1 MTERF2 MTERF3 MTERF4 MTFMT MTFP1 MTFR1 MTFR1L MTFR2 MTG1 MTG2 MTHFD1L MTHFD2 MTHFD2L MTHFS MTIF2 MTIF3 MTO1 MTPAP MTRES1 MTRF1 MTRF1L MTRFR MTX1 MTX2 MTX3 MUL1 MUTYH MYG1 MYO19 NADK2 NAGS NARS2 NAXD NAXE NBR1 NDUFA1 NDUFA10 NDUFA11 NDUFA12 NDUFA13 NDUFA2 NDUFA3 NDUFA5 NDUFA6 NDUFA7 NDUFA8 NDUFA9 NDUFAB1 NDUFAF1 NDUFAF2 NDUFAF3 NDUFAF4 NDUFAF5 NDUFAF6 NDUFAF7 NDUFAF8 NDUFB1 NDUFB10 NDUFB11 NDUFB2 NDUFB3 NDUFB4 NDUFB5 NDUFB6 NDUFB7 NDUFB8 NDUFB9 NDUFC1 NDUFC2 NDUFS1 NDUFS2 NDUFS3 NDUFS4 NDUFS5 NDUFS6 NDUFS7 NDUFS8 NDUFV1 NDUFV2 NDUFV3 NEU4 NFS1 NFU1 NGRN NIF3L1 NIPSNAP1 NIPSNAP2 NIPSNAP3A NIPSNAP3B NIT1 NIT2 NLN NLRX1 NME3 NME4 NME6 NMNAT3 NNT NOA1 NOCT NRDC NSUN2 NSUN3 NSUN4 NT5DC2 NT5DC3 NT5M NTHL1 NUBPL NUDT13 NUDT19 NUDT2 NUDT5 NUDT6 NUDT8 NUDT9 OAT OCIAD1 OCIAD2 OGDH OGDHL OGG1 OMA1 OPA1 OPA3 OSBPL1A OSGEPL1 OTC OXA1L OXCT1 OXCT2 OXLD1 OXNAD1 OXR1 OXSM PABPC5 PAICS PAM16 PANK2 PARK7 PARL PARS2 PC PCBD2 PCCA PCCB PCK2 PDE12 PDE2A PDF PDHA1 PDHA2 PDHB PDHX PDK1 PDK2 PDK3 PDK4 PDP1 PDP2 PDPR PDSS1 PDSS2 PET100 PET117 PEX11B PGAM5 PGS1 PHB1 PHB2 PHYH PICK1 PIF1 PIGBOS1 PINK1 PISD PITRM1 PLD6 PLGRKT PLPBP PLSCR3 PMAIP1 PMPCA PMPCB PNKD PNPLA8 PNPO PNPT1 POLB POLDIP2 POLG POLG2 POLQ POLRMT PPA2 PPIF PPM1K PPOX PPTC7 PRDX2 PRDX3 PRDX4 PRDX5 PRDX6 PRELID1 PRELID2 PRELID3A PRELID3B PREPL PRIMPOL PRKACA PRKN PRODH PRODH2 PRORP PRSS35 PRXL2A PTCD1 PTCD2 PTCD3 PTGES2 PTGR3 PTPMT1 PTRH1 PTRH2 PUS1 PUSL1 PXMP2 PXMP4 PYCR1 PYCR2 PYURF QDPR QRSL1 QTRT1 RAB24 RAB5IF RARS2 RBFA RCC1L RDH13 RDH14 RECQL4 REXO2 RFK RHOT1 RHOT2 RIDA RMDN1 RMDN3 RMND1 RNASEH1 ROMO1 RPIA RPUSD3 RPUSD4 RSAD1 RTL10 RTN4IP1 SAMM50 SARDH SARS2 SCO1 SCO2 SCP2 SDHA SDHAF1 SDHAF2 SDHAF3 SDHAF4 SDHB SDHC SDHD SDR39U1 SDSL SELENOO SEPTIN4 SERAC1 SERHL2 SETD9 SFXN1 SFXN2 SFXN3 SFXN4 SFXN5 SHMT2 SIRT3 SIRT4 SIRT5 SLC25A1 SLC25A10 SLC25A11 SLC25A12 SLC25A13 SLC25A14 SLC25A15 SLC25A16 SLC25A18 SLC25A19 SLC25A20 SLC25A21 SLC25A22 SLC25A23 SLC25A24 SLC25A25 SLC25A26 SLC25A27 SLC25A28 SLC25A29 SLC25A3 SLC25A30 SLC25A31 SLC25A32 SLC25A33 SLC25A34 SLC25A35 SLC25A36 SLC25A37 SLC25A38 SLC25A39 SLC25A4 SLC25A40 SLC25A41 SLC25A42 SLC25A43 SLC25A44 SLC25A45 SLC25A46 SLC25A47 SLC25A48 SLC25A5 SLC25A51 SLC25A52 SLC25A53 SLC25A6 SLC30A9 SLC8B1 SLIRP SMDT1 SMIM20 SMIM8 SNAP29 SND1 SOD1 SOD2 SPATA19 SPATA20 SPG7 SPHK2 SPHKAP SPIRE1 SPR SPRYD4 SPTLC2 SQOR SSBP1 STAR STARD7 STOM STOML2 STX17 STYXL1 SUCLA2 SUCLG1 SUCLG2 SUGCT SUOX SUPV3L1 SURF1 SYNJ2BP TACO1 TAMM41 TARS2 TCAIM TDRKH TEFM TFAM TFB1M TFB2M THEM4 THEM5 THG1L THNSL1 TIMCC TIMM10 TIMM10B TIMM13 TIMM17A TIMM17B TIMM21 TIMM22 TIMM23 TIMM29 TIMM44 TIMM50 TIMM8A TIMM8B TIMM9 TIMMDC1 TK2 TMEM11 TMEM126A TMEM126B TMEM143 TMEM14C TMEM177 TMEM186 TMEM205 TMEM65 TMEM70 TMLHE TOMM20 TOMM20L TOMM22 TOMM34 TOMM40 TOMM40L TOMM5 TOMM6 TOMM7 TOMM70 TOP1MT TOP3A TRAP1 TRIAP1 TRIT1 TRMT1 TRMT10C TRMT2B TRMT5 TRMT61B TRMU TRNT1 TRUB2 TSFM TSPO TST TSTD1 TSTD3P TTC19 TUFM TWNK TXN2 TXNRD1 TXNRD2 UCP1 UCP2 UCP3 UNG UQCC1 UQCC2 UQCC3 UQCC4 UQCR10 UQCR11 UQCRB UQCRC1 UQCRC2 UQCRFS1 UQCRH UQCRQ USP30 VARS2 VDAC1 VDAC2 VDAC3 VPS13D VWA8 WARS2 XPNPEP3 YARS2 YBEY YME1L1 YRDC

Column: 41467_2023_43326_MOESM8_ESM.xlsx-Mito_BioID_Comparison-MARCH5_targets_BioE3
Caption: BioE3 experiment performed on HEK293FT stable cell line expressing TRIPZ-bioGEFUbnc and transfected with a EFS-BirA-MARCH**5**  Supplementary Data 5
Genes (27): ADRM1 AMY2B APOD ARFGAP1 ARMCX3 AZGP1 CCDC50 CYB5R3 DNAJA1 FAF2 HSP90AA1 HSP90AB1 HSPA8 LRRC59 OCIAD1 PSMD2 PSMD4 PTPN1 RAB7A STATH STIP1 TRAFD1 UBC UBXN4 VCP VDAC1 VDAC2

Column: 41467_2023_43326_MOESM8_ESM.xlsx-Mito_BioID_Comparison-Mito_BioID_and_MARCH5_targets_BioE3
Caption: BioE3 experiment performed on HEK293FT stable cell line expressing TRIPZ-bioGEFUbnc and transfected with a EFS-BirA-MARCH**5**  Supplementary Data 5
Genes (18): ADRM1 ARMCX3 CCDC50 CYB5R3 DNAJA1 FAF2 LRRC59 OCIAD1 PSMD2 PSMD4 PTPN1 RAB7A STIP1 TRAFD1 UBXN4 VCP VDAC1 VDAC2

Column: 41467_2023_43326_MOESM8_ESM.xlsx-Mito_BioID_Comparison-Mitocarta_and_MARCH5_targets_BioE3
Caption: BioE3 experiment performed on HEK293FT stable cell line expressing TRIPZ-bioGEFUbnc and transfected with a EFS-BirA-MARCH**5**  Supplementary Data 5
Genes (5): ARMCX3 CYB5R3 OCIAD1 VDAC1 VDAC2

Column: 41467_2023_43326_MOESM8_ESM.xlsx-RNF214_BioID_Comparison-RNF214_BioID_Youn_et_al
Caption: BioE3 experiment performed on HEK293FT stable cell line expressing TRIPZ-bioGEFUbnc and transfected with a EFS-BirA-MARCH**5**  Supplementary Data 5
Genes (980): AAAS ABCB7 ABCD3 ABCE1 ABCF1 ABCF2 ABLIM1 ACACA ACACB ACBD3 ACIN1 ACOT1 ACOT7 ACTA1 ACTB ACTR1A ADAR ADNP AFDN AGK AGO1 AGO2 AGO3 AGTPBP1 AHCTF1 AHNAK AHSA1 AIMP2 AKAP1 AKAP11 AKAP12 AKAP8 AKAP8L ALDH18A1 ALDH3A2 ALG13 ALMS1 ALYREF ANAPC1 ANAPC4 ANKHD1 ANKRD17 ANKRD26 ANKRD28 ANKRD52 ANKS1A ANXA2 AP2M1 AP3B1 AP3D1 APC ARCN1 ARF1 ARF4 ARF5 ARFGAP1 ARL1 ARMCX5 ASCC3 ATAD3A ATG2B ATP1A1 ATP2A2 ATP5F1A ATP5F1B ATP5F1C ATP5MK ATP6V1A ATP6V1H ATXN2 ATXN2L AURKB BAG2 BAZ1A BAZ1B BCCIP BCLAF1 BCOR BIRC6 BLTP3B BOLA2 BPTF BRAP BRIX1 BRPF1 BUB1B BUB3 C1QBP CAD CALD1 CALM2 CAMSAP1 CAND1 CAPRIN1 CAPZA1 CAPZA2 CAPZB CBX3 CCAR2 CCDC138 CCDC14 CCDC77 CCDC85C CCP110 CCT2 CCT3 CCT4 CCT5 CCT6A CCT7 CCT8 CD2AP CDC123 CDC16 CDC23 CDC27 CDIPT CDK1 CDK13 CDK3 CDK5RAP2 CELF1 CEP131 CEP152 CEP162 CEP170 CEP192 CEP295 CEP350 CEP55 CEP72 CEP85 CEP97 CFL1 CHD4 CHMP2B CHMP4B CIZ1 CKAP5 CLINT1 CLK3 CLN6 CLTC CNN3 CNOT1 CNOT10 CNOT11 CNOT2 CNOT3 CNOT6 CNOT7 CNOT8 CNOT9 CNTROB COMMD2 COPB1 COPB2 COPG2 CORO1B COX17 COXFA4 CPEB4 CPSF2 CPSF3 CPSF6 CPVL CRK CRKL CRNKL1 CRYBG3 CSDE1 CSE1L CSNK2A3 CSPP1 CSRP2 CSTPP1 CTNND1 CTPS1 CTTN CYFIP1 CYLD DARS1 DBN1 DBT DCAF7 DCP1A DCP1B DCTN1 DCTN2 DDX1 DDX17 DDX18 DDX20 DDX21 DDX24 DDX39A DDX3X DDX46 DDX5 DDX54 DDX6 DHFR DHX15 DHX29 DHX9 DIABLO DIAPH1 DICER1 DIDO1 DIS3L DKC1 DLG5 DNAJA1 DNAJA2 DNAJA3 DOLPP1 DPY30 DPYSL2 DPYSL5 DRG1 DSG2 DSP DST DVL1 DVL2 DVL3 DYNC1H1 DYNLL1 ECD ECH1 EDC4 EEF1A1 EEF1B2 EEF1G EEF2 EFHD2 EFTUD2 EHBP1 EIF2S1 EIF2S3 EIF3A EIF3B EIF3C EIF3E EIF3F EIF3G EIF3I EIF3L EIF3M EIF4A1 EIF4A3 EIF4B EIF4E EIF4E2 EIF4ENIF1 EIF4G1 EIF4G2 EIF4G3 EIF5 EIF5AL1 EIF6 ELAVL1 ELP2 ELP4 EMD ENO1 ENTR1 EPB41 EPB41L2 EPB41L3 EPHA2 EPPK1 EPRS1 EPS15 EPS15L1 ERBIN ERC1 ERLIN1 ERLIN2 EXOC4 EXOSC2 EXOSC3 EXOSC4 EXOSC5 EXOSC6 EXOSC7 EXOSC9 FAM120A FANCI FARSA FARSB FASN FAU FBL FHL2 FIP1L1 FLNA FLNB FMC1-LUC7L2 FMR1 FTSJ3 FUBP3 FXR1 FXR2 G3BP1 GAK GAPDH GAPVD1 GARRE1 GART GATAD2A GCN1 GEMIN4 GEMIN5 GGA3 GIGYF1 GIGYF2 GLUD1 GNB1 GNL3 GOLGA5 GPATCH1 GPHN GPS1 GRWD1 GTF3C4 GTF3C5 GTPBP1 GTPBP4 GYS1 H1-10 H1-2 H1-4 H2AC19 H2AX H2AZ1 H2BC17 H2BC18 H3C15 H4C15 HACD3 HAT1 HAUS1 HAUS2 HAUS3 HAUS4 HAUS5 HAUS6 HAUS7 HAUS8 HAX1 HBS1L HCFC1 HDAC1 HDAC2 HDGFL2 HDLBP HEATR1 HELZ HLCS HM13 HNRNPA0 HNRNPA1 HNRNPA2B1 HNRNPA3 HNRNPAB HNRNPC HNRNPD HNRNPF HNRNPH1 HNRNPK HNRNPL HNRNPM HNRNPR HNRNPU HP1BP3 HSD17B10 HSP90AA1 HSP90AB1 HSPA1A HSPA1L HSPA4 HSPA4L HSPA5 HSPA6 HSPA8 HSPA9 HSPD1 HSPH1 HUWE1 IARS1 IARS2 IBTK IFIT5 IFT74 IGF2BP1 IGF2BP2 IGF2BP3 ILF2 ILF3 IMPDH2 INA IPO11 IPO7 IPO9 IRAK1 IRS4 ISOC2 ITSN1 JMJD1C JPT1 JUP KDELR2 KEAP1 KHDRBS1 KHSRP KIAA0753 KIAA1671 KIDINS220 KIF11 KIF14 KIF5B KIF7 KLC1 KNL1 KPNA2 KPNA4 KPNB1 KRI1 KRT1 KRT10 KRT18 KRT19 KRT6B KRT8 KRT9 LANCL2 LARP1 LARP4 LARP4B LARS1 LBR LDHA LDHB LIMA1 LIMD1 LMNA LMNB1 LPP LRBA LRRC49 LRRFIP1 LSM12 LSM14A LUC7L3 LUZP1 LYPLA2 MACF1 MAGED1 MAP1B MAP4 MAP7D3 MAPRE2 MAT2A MATR3 MAVS MCCC1 MCCC2 MCM4 MCM6 MCM7 MCRIP1 MCRIP2 MDC1 MED4 MEX3A MGA MIB1 MKI67 MKRN2 MLF2 MOV10 MPHOSPH9 MRE11 MRPL41 MRPS2 MRTFB MRTO4 MTA1 MTDH MTHFD1 MTREX MTUS1 MYBBP1A MYH9 MYL12B MYL6 MYLK N4BP2 N4BP2L2 NACA NAE1 NAMPT NAP1L1 NASP NAT10 NBN NCAPH NDUFA10 NEMP1 NME1-NME2 NOL6 NOLC1 NONO NOP2 NOP56 NOP58 NPM1 NSUN2 NUCLEOLIN NUDC NUDT19 NUDT21 NUFIP2 NUMA1 NUP107 NUP133 NUP153 NUP205 NUP214 NUP62 NUP88 NUP93 NUP98 NVL OFD1 OGT OTUD4 PA2G4 PABPC1 PABPC4 PAICS PAN3 PARK7 PARP1 PASK PAXBP1 PC PCBP1 PCBP2 PCCA PCCB PCM1 PCNT PDAP1 PDCD2L PDCD6IP PDLIM1 PDLIM5 PDZRN3 PEF1 PEG10 PELO PES1 PEX14 PEX5 PFAS PFDN5 PFDN6 PFN2 PGAM5 PHB1 PHB2 PHF12 PHGDH PIBF1 PKM PKP2 PLEKHG1 PLK1 PLPBP PNN POC5 POLR2B POP7 POTEE PPA1 PPFIBP1 PPP1CA PPP1CC PPP1R10 PPP1R12A PPP2R1A PPP2R2A PPP6C PPP6R1 PPP6R3 PRDX1 PRDX2 PRKAA1 PRKAG1 PRKDC PRMT1 PRPF19 PRPF3 PRPF4 PRPF8 PRPS1 PRRC2A PRRC2B PRRC2C PSMA2 PSMA3 PSMB6 PSMC1 PSMC2 PSMC5 PSMD12 PSMD13 PSMD2 PSMD3 PSME3 PTBP1 PTPN13 PUF60 PUM1 PUM2 PXN PYM1 QSER1 R3HDM1 R3HDM2 RAB1A RAB21 RAB5C RABEP1 RACK1 RAD50 RAI14 RAN RANBP2 RANBP3 RANGAP1 RAPGEF6 RARS1 RASAL2 RASSF8 RBBP4 RBBP7 RBM10 RBM11 RBM14 RBM25 RBM27 RBM39 RBM7 RBMS1 RBMX RC3H1 RC3H2 RCC2 RELA REPS1 RFLNB RGPD4 RGPD8 RIF1 RPA1 RPAP3 RPGRIP1L RPL10 RPL10A RPL11 RPL12 RPL13 RPL13A RPL14 RPL15 RPL17 RPL18 RPL18A RPL19 RPL21 RPL22 RPL23 RPL23A RPL24 RPL26 RPL27 RPL27A RPL28 RPL29 RPL3 RPL30 RPL31 RPL34 RPL35A RPL36 RPL36A RPL36AL RPL37A RPL38 RPL4 RPL5 RPL6 RPL7 RPL7A RPL8 RPL9 RPLP0 RPLP1 RPLP2 RPS10 RPS11 RPS12 RPS14 RPS15 RPS15A RPS16 RPS17 RPS2 RPS20 RPS23 RPS24 RPS26 RPS27 RPS28 RPS29 RPS3 RPS3A RPS4X RPS6 RPS7 RPS8 RPS9 RPSA RRP1B RSL1D1 RTCB RTRAF RUFY3 RUVBL1 RUVBL2 SAP18 SART1 SCRIB SEC13 SEC16A SEC23IP SEC24B SEC61A1 SECISBP2 SELENOH SENP3 SEPTIN11 SEPTIN7 SEPTIN9 SERBP1 SERPINH1 SET SF1 SF3A1 SF3A2 SF3B1 SF3B2 SF3B3 SF3B4 SFPQ SFXN1 SIN3A SIN3B SIPA1L2 SKA3 SKIC3 SLC16A1 SLC1A5 SLC25A1 SLC25A10 SLC25A3 SLC25A5 SLC25A6 SLFN11 SLK SMAP2 SMARCA5 SMC1A SMC2 SMC3 SMC4 SMG1 SMG5 SMG7 SMG8 SMG9 SMN1 SNAP29 SND1 SNRNP200 SNRNP70 SNRPA1 SNRPB SNRPB2 SNRPC SNRPD1 SNRPD2 SNRPD3 SNRPF SNX1 SON SPAG5 SPAG9 SPART SPC24 SPICE1 SQSTM1 SRBD1 SREK1 SRP14 SRP68 SRP72 SRP9 SRPK1 SRPRA SRPRB SRRM1 SRRM2 SRSF1 SRSF10 SRSF11 SRSF3 SRSF7 SSB SSR3 SSR4 SSX2IP STAT1 STAT3 STAU1 STEEP1 STK38 STRAP STXBP4 SUGP2 SUGT1 SUMO1 SUPT16H SUPT5H SURF4 SYNCRIP SYNRG TAB1 TAB2 TACC3 TADA1 TAF7 TAGLN2 TARDBP TBC1D15 TBC1D31 TBK1 TBKBP1 TBL1X TCOF1 TCP1 TDRD3 TECR TELO2 THADA THOC2 THRAP3 TIMM23 TIMM50 TIPRL TJP1 TJP2 TKT TLE3 TLN1 TMEM33 TMF1 TMPO TNIP1 TNPO3 TNRC6A TNRC6B TNRC6C TOMM22 TOMM40 TOP3B TOX4 TP53 TP53BP2 TPD52L2 TPGS1 TPR TRAP1 TRIM27 TRIM28 TRIM56 TRIP11 TRIP6 TSLIG3A TTC28 TTC3 TTC31 TUBA1A TUBA1B TUBB TUBB2A TUBB4B TUBB6 TUBG1 TUBGCP4 TUFM TXN UBA52 UBAP2 UBAP2L UBE2I UBE2L3 UBE2O UNC45A UNK UPF1 UQCRC2 URB1 USP15 USP7 USP9X UTRN VANGL1 VBP1 VCPIP1 VDAC1 VDAC2 VDAC3 VIM VPS51 WARS1 WASHC2A WDCP WDR11 WDR18 WDR45 WDR62 WDR82 WIPI2 WNK1 WRAP73 WWOX XIAP XPOT XRCC5 XRCC6 XRN1 XRN2 YBX1 YBX3 YLPM1 YTHDC2 YTHDF1 YTHDF2 YTHDF3 YWHAB YWHAE YWHAH YWHAQ YWHAZ ZBTB33 ZC3H7A ZC3H7B ZC3HAV1 ZC3HC1 ZCCHC8 ZFR ZFYVE16 ZNF326 ZNF598 ZNF638 ZYX
